Gene lists read by software from the paper's tables and supplementary files (Rummagene). Names were converted to human gene symbols, whatever the organism studied; row order is not kept.

Genes (24): ANXA1, ANXA2, CACNG2, CDH18, CLIC1, COL1A1, COL1A2, COL3A1, COL4A1, COL4A2, FN1, GNAL, JPH3, KCNB1, KIF20A, NALCN, NRSN1, SERPINH1, SH3GL2, TACC3, TAFA2, TIMP1, TUBB6, VIM
Column: bsr-40-bsr20193377.nxml--Symbol
Caption: 24 genes belong to result C, indicating that their relation with survival is significant (**Table 1**)  Report for 24 key genes (19 May 2018)KIF20ACLIC1ANXA2ANXA1TIMP1CACNG2JPH3VIMTACC3SERPINH1KCNB1SH3GL2TUBB6NRSN1FAM19A2NALCNCDH18GNALFN1COL1A2COL4A2COL1A1COL3A1COL4A1

Paper: PMC7253401
